Paper: PMC4329510
Gene lists read by software from the paper's tables and supplementary files (Rummagene). Names were converted to human gene symbols, whatever the organism studied; row order is not kept.

Column: expanim-64-001.nxml--Gene_symbol
Caption: mutations were confirmed, are listed in the Online Mendelian Inheritance in Man (OMIM) (see **Table 1**)  A list of 81 human epilepsy syndromes and familiar febrile seizuers confirmed causal gene mutationsSIAT9CLN8CNTNAP2KCNQ2GABRG2GABRB3CACNA1HCNTN2DEPDC5LGI1CPA6GRIN2AGABRDCLCN2SLC2A1GABRA1CASRCACNB4EFHC1CHRNA4CHRNB2CHRNA2KCNT1PRICKLE1EPM2ANHLRC1KCTD7SCARB2PRICKLE2GOSR2ALDH7A1SYN1CHD2ARXPNKPSCN2APLCB1SCN8AST3GAL3TBC1D24GNAO1SZT2CDKL5DOCK7SLC25A22STXBP1SPTAN1SCN1ASCN9AARHGEF9PCDH19GPR98KCNMA1SCN1BIER3IP1CSTBSTRADASNIP1SRPX2PRRT2KCNQ3KCNJ10ASAH1
Genes (63): SCN2A, SCN1A, CLCN2, CHRNB2, SCN8A, STRADA, CACNA1H, ST3GAL3, EPM2A, IER3IP1, ST3GAL5, PRICKLE2, KCTD7, CLN8, GNAO1, CASR, SCN1B, CHRNA4, CSTB, CNTNAP2, TBC1D24, DOCK7, LGI1, STXBP1, SYN1, SLC2A1, CHRNA2, SRPX2, PCDH19, DEPDC5, KCNMA1, CPA6, PLCB1, SPTAN1, SCN9A, SCARB2, ASAH1, PRRT2, ARHGEF9, GABRD, PNKP, GOSR2, CDKL5, SNIP1, KCNQ3, KCNT1, ADGRV1, PRICKLE1, KCNQ2, GABRA1, ALDH7A1, NHLRC1, CACNB4, CHD2, ARX, GABRG2, SLC25A22, CNTN2, GRIN2A, SZT2, EFHC1, GABRB3, KCNJ10
